Paper: PMC7291748
Source: Rummagene, which extracts columns of genes from supplementary tables. Genes are given as human symbols even where the study used another organism, and not in the table's order.

Column: 13104_2020_Article_5121.nxml--Gene_symbol
Caption: analysis of low versus high, nor in low versus very high PA levels. Table **3**  Top 10 differentially expressed genes according to log fold change between low and very high physical activity levelsRPL14ZNF683CLEC2DHBG2HBG1FGFBP2GZMBLOC390354GZMHRPS28
Genes (9): CLEC2D, FGFBP2, GZMB, GZMH, HBG1, HBG2, RPL14, RPS28, ZNF683
